Paper: PMC12064205
Gene lists read by software from the paper's tables and supplementary files (Rummagene). Names were converted to human gene symbols, whatever the organism studied; row order is not kept.

Column: pone.0321717.s015.docx-0-Gene
Genes (37): IDO1, PDCD1, TNFRSF4, CD276, IDO2, CD27, ICOSLG, CD160, TNFSF14, LAG3, CD70, TMIGD2, HAVCR2, TNFSF9, CD40LG, CD48, CD44, ICOS, TIGIT, LGALS9, TNFSF4, HHLA2, TNFRSF18, KIR3DL1, CD86, NRP1, TNFRSF9, TNFRSF8, TNFRSF14, BTLA, CD28, CTLA4, CD200R1, CD80, TNFSF18, TNFSF15, LAIR1
